Paper: PMC7854681 (part 5 of 5)
Source: Rummagene, which extracts columns of genes from supplementary tables. Genes are given as human symbols even where the study used another organism, and not in the table's order.

Column: 41421_2020_238_MOESM2_ESM.xlsx-PostE-VS-PostL-Unnamed_4
Caption: and 1147 genes were downregulated in pig and human/monkey, respectively (Fig. 3c; Supplementary Table **S1**)  Supplementary Table S1
Genes (577): A2M, AACS, ABHD12, ACAD8, ACADS, ACP3, ACSL1, ACTN2, ADA, ADAM2, ADAMTS15, ADAMTSL2, ADAMTSL3, ADAT1, AIPL1, AK5, AMOTL2, ANG, ANGPTL2, ANKRD13B, ANKRD34A, ANKRD52, ANKRD55, ANO1, ANP32B, ANXA3, ANXA5, AOC2, AP1S1, APLNR, APOA4, ARAP1, ARGFX, ARHGAP23, ARID5A, ARL11, ARRDC2, ARX, ASPNAT, ASPRV1, ATCAY, ATF3, ATP12A, ATRN, B3GNT4, BAIAP2L1, BAIAP2L2, BCL2A1, BCL3, BCL9L, BCOR, BDH1, BEND7, BFSP2, BRF1, C1QB, CA12, CA6, CA8, CABYR, CACNA1H, CACNA2D2, CACNB3, CAPN2, CASP3, CASP7, CAV2, CAVIN2, CBX7, CBY1, CCDC120, CCDC149, CCDC17, CCDC78, CCDC93, CCL20, CCNB3, CCND1, CCNYL1, CD151, CD160, CD248, CD48, CD70, CDC25A, CDC25B, CDC42EP1, CDX1, CEND1, CENPB, CENPV, CGN, CHRM5, CHST1, CHST8, CIB1, CISD3, CKB, CLDN4, CLEC12A, CLEC16A, CLEC7A, CLIP4, CLMN, CLUL1, CMBL, CNKSR1, CNNM4, CNTNAP2, COL12A1, COL22A1, COL5A1, COL5A2, COLEC10, CPEB2, CREB3L1, CRIP2, CRLF1, CRTC2, CRYGB, CSK, CSNK1G2, CTDP1, CTDSPL, CTNNA3, CTSF, CUL4A, CYGB, DAGLA, DBNDD1, DCAF15, DDIT4L, DDX4, DEFB123, DEGS2, DENND1C, DET1, DGKZ, DHODH, DLL3, DMBX1, DMRTB1, DNAJB6, DNASE1L3, DNASE2, DNM2, DNMT3L, DOK1, DPF1, DPPA3, DPPA5, DPRX, DPYSL5, DTWD2, DYNLL2, E2F1, E2F2, EDIL3, EEF2K, EFHD2, EFS, EGLN2, EGR2, EIF4ENIF1, ELK4, EML3, ENTR1, EPB41L1, EPHA10, EPHB1, EPHB6, EPO, ERAP2, ERAS, ERGIC1, ESAM, ESPNL, ESRRB, ETV4, ETV7, EXOC8, F2, FA2H, FABP5, FAM110A, FAM120C, FAM124A, FAM151B, FAM171A1, FAM78B, FBLN1, FBXL3, FDXR, FHIP1B, FOXD3, FOXR1, FXYD5, GAD2, GAL3ST4, GAS2L1, GAS6, GAST, GBX2, GDPD1, GDPD2, GHDC, GIPC1, GIPC2, GK5, GLB1L3, GLDC, GLIS2, GOLGA3, GPLD1, GPR153, GPR162, GPR176, GREM2, GRK5, HAND1, HAPLN3, HDAC5, HDGF, HES6, HIPK3, HK1, HOMER3, HOXD13, HS1BP3, HS3ST4, HSPA4L, ICOSLG, IDO2, IER2, IGF1R, IGF2R, IGFBP6, IL10RA, IL13RA1, IL18, IL1RAP, IL34, IL4R, IL6R, INO80B, INPP1, IRAK3, IRF7, IRF9, IRX4, ISG15, ISOC2, ITPK1, ITPR3, KCNA7, KCNC4, KCNE4, KCNG3, KCNJ11, KCTD10, KCTD8, KDM4C, KDR, KIAA0513, KIF18B, KLF1, KLF5, KLHL22, KLK13, KREMEN2, KRT7, LAMA2, LAMA4, LANCL3, LCLAT1, LETM1, LFNG, LGI4, LGR6, LHX6, LILRB3, LIMK2, LIX1L, LLGL2, LOXL2, LOXL3, LRCH1, LRFN1, LRIG3, LRP2, LRP4, LRRC45, LRRC56, LRRIQ1, LRRK1, LSR, LTO1, LUZP4, LYL1, LZTS1, MAEL, MAGI3, MAK16, MALL, MANSC1, MAP4K1, MAPK11, MAPK8IP3, MC5R, MCHR1, ME1, MED12, MED15, MEI1, MFSD6, MGAT4A, MICAL1, MICB, MID1, MID2, MMP9, MOGAT1, MOV10, MPP4, MRS2, MSLN, MYB, MYBBP1A, MYL11, MYO18A, MYO1A, MYO1G, MYO5B, MYO9B, NAT14, NBEA, NDST2, NELL2, NFATC4, NFE2L3, NHERF2, NIBAN3, NLRP12, NLRP2, NLRP9, NNAT, NODAL, NPPB, NR2F2, NRG1, NSD2, NSG1, NTRK3, NTSR2, NXNL2, OAT, OGFR, OOEP, ORMDL3, OSBPL10, OTUD1, OVOL1, PAGE2B, PALLD, PALM3, PARD3B, PARD6A, PARD6G, PARP12, PCDH8, PCSK7, PDAP1, PDE3A, PDE3B, PDE4C, PECAM1, PEX5, PGC, PHACTR1, PHF21A, PHLDA3, PHLPP2, PHRF1, PIK3AP1, PITPNC1, PITX2, PIWIL2, PKD1L2, PLA2G4F, PLAAT3, PLAUR, PLEK, PLEKHA2, PLEKHA7, PLEKHG3, PLEKHO2, PLK3, PLP2, PLXND1, PNMA2, POLR3GL, POMC, POPDC2, POSTN, PPAN, PPARGC1A, PPM1E, PPP1R3F, PPP1R9B, PRDM14, PRF1, PRICKLE1, PRR19, PRR22, PRX, PSME4, PTGR1, PTPRB, PTPRU, PYGB, PYGL, RAB11FIP5, RAB20, RASGRP2, RBBP8, RCC1, RERG, REXO1, RFLNB, RILP, RIN2, RIN3, RIPK4, RNASE9, RRAD, RRAS, RRP9, RTN4RL2, RTP3, RUNX1, RYR2, S100A13, SACK1H, SAMHD1, SBNO2, SCN1B, SDF2L1, SEMA4C, SEMA4D, SERPINB12, SERPINB3, SERPINB4, SERTAD1, SETD1A, SFRP2, SH2D4B, SH3TC1, SHANK1, SHB, SHC3, SHF, SIPA1, SIT1, SLC10A4, SLC16A11, SLC23A2, SLC25A42, SLC26A8, SLC28A3, SLC2A3, SLC3A1, SLC41A2, SLC4A11, SLC5A8, SLC61A1, SLC6A3, SLC7A11, SLC7A4, SLC8A1, SLC8A3, SLCO1B3, SLCO1C1, SLCO4A1, SLITRK2, SLPI, SMG5, SMIM43, SOHLH2, SOX21, SP5, SPNS2, SPRY2, SPTB, SRCAP, SSBP4, ST14, ST8SIA1, ST8SIA5, STK11, STOML3, STS, SUSD5, SYPL2, SYT2, SYTL1, SYTL4, TAF4B, TBC1D30, TBKBP1, TCF19, TCF20, TCL1B, TDRD7, TET2, TFCP2L1, TGFB3, TIMP4, TINAGL1, TIPE1, TLCD3B, TLE2, TLE6, TMC8, TMEM102, TMEM132C, TMEM163, TMEM164, TMEM45B, TMEM59L, TMEM86A, TMPRSS13, TMTC4, TMUB1, TNFAIP3, TNK2, TOX2, TRIM28, TRIM60, TRPV3, TSHZ1, TTC39B, TUBB2A, TUBB6, TUSC1, TWIST1, TYROBP, U2AF2, UACA, ULBP1, URB1, USP18, VAV2, VEGFB, VIP, VPS37C, VSIG4, VWF, WDR4, WDR6, WDR76, WTIP, YBX2, ZAR1, ZAR1L, ZBTB17, ZCCHC2, ZHX2, ZMIZ1, ZNF18, ZNF208, ZNF276, ZNF503, ZNF516, ZNF641, ZNF674, ZNF792, ZYG11B
